Paper: PMC8795241
Gene lists read by software from the paper's tables and supplementary files (Rummagene). Names were converted to human gene symbols, whatever the organism studied; row order is not kept.

Column: 41598_2022_Article_5347.nxml--Gene
Caption: Non-treated HepG2 spheroids showed clear and compacted intercellular spaces in the core region (Figs. **1**)  Differentially expressed genes (fpkm)TGFB1COL21A1COL2A1FN1LAMA5LAMC1ITGB1CDH1CTNNA1
Genes (9): CDH1, COL21A1, COL2A1, CTNNA1, FN1, ITGB1, LAMA5, LAMC1, TGFB1
